Paper: PMC10810760
Gene lists read by software from the paper's tables and supplementary files (Rummagene). Names were converted to human gene symbols, whatever the organism studied; row order is not kept.

Column: JSP2-7-e1313-s001.docx-1-Target
Genes (8): ACAN, COL1A1, COL2A1, ELN, MIXL1, POU5F1, SOX9, TBXT

Column: JSP2-7-e1313-s001.docx-3-Target
Genes (94): ACAN, ACTA2, ACTB, ADAMTS15, ADAMTS17, ADAMTS6, ADIPOQ, BGLAP, BGN, BMP4, C1QBP, CA12, CASP3, CCN2, CD24, CDH11, CDH2, CDH3, CDH4, CDH5, CFD, COL10A1, COL12A1, COL1A1, COL1A2, COL2A1, COL3A1, COL4A1, COL5A1, COL6A1, COMP, DCN, ENG, ERG, FGF18, FMOD, FN1, FOXC2, FOXF1, FOXF2, GDF5, GSN, IBSP, IGF1, IGF1R, IGFBP5, IGFBP7, ITGA1, ITGA5, ITGB5, KDR, KRT19, KRT8, LGALS3, LUM, MATN3, MCAM, MIXL1, MKX, MSGN1, MYH10, MYH9, NT5E, PAX1, PAX9, PIEZO1, PIEZO2, PODXL, POU5F1, PPARG, PRG4, PXN, ROCK1, ROCK2, RPS17, SCX, SFRP2, SOX9, SP7, SPARC, TBP, TBX6, TBXT, TGFB1, TGFB2, TGFB3, TGFBR2, THY1, TIMP1, TNC, TNMD, TRPV4, VCAN, VCL

Column: JSP2-7-e1313-s001.docx-4-Gene
Genes (92): ACAN, ACTA2, ACTB, ADAMTS15, ADAMTS17, ADAMTS6, ADIPOQ, BGLAP, BGN, BMP4, C1QBP, CA12, CASP3, CCN2, CD24, CDH11, CDH2, CDH3, CDH4, CDH5, CFD, COL10A1, COL12A1, COL1A1, COL1A2, COL2A1, COL3A1, COL4A1, COL5A1, COL6A1, COMP, DCN, ENG, ERG, FGF18, FMOD, FN1, FOXC2, FOXF1, FOXF2, GDF5, GSN, IBSP, IGF1, IGF1R, IGFBP5, IGFBP7, ITGA1, ITGA5, ITGB5, KDR, KRT19, KRT8, LGALS3, LUM, MATN3, MCAM, MIXL1, MKX, MSGN1, MYH10, MYH9, NT5E, PAX1, PAX9, PIEZO1, PIEZO2, PODXL, POU5F1, PPARG, PRG4, PXN, ROCK1, ROCK2, SCX, SFRP2, SOX9, SP7, SPARC, TBX6, TBXT, TGFB1, TGFB2, TGFB3, TGFBR2, THY1, TIMP1, TNC, TNMD, TRPV4, VCAN, VCL
